Source: Rummagene, which extracts columns of genes from supplementary tables. Genes are given as human symbols even where the study used another organism, and not in the table's order.

Genes (29): ATP6V0E1, BMP2, BOK, CDC25B, CHMP4C, DRAM1, DYNLL2, HGF, HMOX1, IGF1R, IL10RA, IRF5, LZTS1, MAPK14, MTDH, PIKFYVE, RALB, RETREG3, TIGAR, TOMM20, TP53INP2, TRIM21, TRIM38, TRIM68, TRIM8, TUBA1A, TUBB6, UFC1, VMP1
Column: fonc-11-643104.nxml--id
Caption: After the first round of processing using the univariate Cox regression analysis (see **Table 2**)  Results of univariate Cox regression analysisTIGARHGFHMOX1IL10RALZTS1VMP1MTDHRALBTP53INP2TRIM21TRIM38TRIM68TRIM8ATP6V0E1BOKDRAM1PIKFYVERETREG3UFC1CHMP4CDYNLL2TOMM20TUBA1ATUBB6BMP2CDC25BIGF1RIRF5MAPK14

Paper: PMC8101494
